Gene lists read by software from the paper's tables and supplementary files (Rummagene). Names were converted to human gene symbols, whatever the organism studied; row order is not kept.

Genes (6): AKT1, CASP3, EGFR, ESR1, INSR, MTOR
Column: ANCP-2026-8879160-s001.docx-2-Gene_Name

Paper: PMC13580801
